Gene lists read by software from the paper's tables and supplementary files (Rummagene). Names were converted to human gene symbols, whatever the organism studied; row order is not kept.

Genes (6): FLCN, DICER1, BAP1, TP53, BLM, WRN
Column: v1.xml-Table_1-Gene_s

Paper: PMC8104546
